Gene lists read by software from the paper's tables and supplementary files (Rummagene). Names were converted to human gene symbols, whatever the organism studied; row order is not kept.

Genes (5): ABCC1, BCL2, IL6, SOX2, TRPV4
Column: 41598_2025_Article_24455.nxml-Table_6-Unnamed_0

Paper: PMC12663236
